Paper: PMC11452621
Source: Rummagene, which extracts columns of genes from supplementary tables. Genes are given as human symbols even where the study used another organism, and not in the table's order.

Column: 41467_2024_Article_52874.nxml-Table_1-gene
Genes (5): IL6 TBP ACTB RPL13A IL1A
